Paper: PMC5295118
Source: Rummagene, which extracts columns of genes from supplementary tables. Genes are given as human symbols even where the study used another organism, and not in the table's order.

Column: nutrients-09-00074.nxml--Gene
Caption: and VEGFB were more abundant compared to CON-males (p≤0.05 but corresponding q-value of 0.68) (**Table 2**)  Transcripts affected by diet and sex at prenatal and postnatal time points (excerpt from Table S2)Akt1FABP3FABP4FBXO32FLT1FLT4FSTGALK1GHRGLUT1GLUT4GSK3bHGFHSD11B1IGFBP5KDRMAT2AMAT2BMETMSTNMYF5MYF6MYH2MyoD1MyogeninNCAPD2Pax7PCPDGFAPDPK1PFKMPIK3CAPIK3CDPIK3CGPPARAPPARDPPARGC1APRKAA2SPP1VEGFBVEGFC
Genes (36): FABP3 FABP4 FBXO32 FLT1 FLT4 FST GALK1 GHR HGF HSD11B1 IGFBP5 KDR MAT2A MAT2B MET MSTN MYF5 MYF6 MYH2 NCAPD2 PC PDGFA PDPK1 PFKM PIK3CA PIK3CD PIK3CG PPARA PPARD PPARGC1A PRKAA2 SLC2A1 SLC2A4 SPP1 VEGFB VEGFC
